Paper: PMC12269975 (part 7 of 9)
Source: Rummagene, which extracts columns of genes from supplementary tables. Genes are given as human symbols even where the study used another organism, and not in the table's order.

Column: mmc5.xlsx-GSE41804-Gene_Symbol
Genes (1993): A1BG A2ML1 A4GNT AADAT ABCA8 ABCA9 ABCB4 ABCC4 ABHD6 ACAA1 ACAA2 ACADL ACADSB ACE ACKR2 ACKR5 ACMSD ACOT12 ACOX2 ACSF3 ACSL4 ACSL5 ACSM2A ACSM3 ACSM5 ACTG2 ACTL8 ACTN2 ACY3 ADAM22 ADAM30 ADAMTS1 ADAMTS13 ADAMTS2 ADAMTS6 ADAMTSL2 ADCY5 ADGRE1 ADGRG2 ADGRG7 ADGRL2 ADH1A ADH1B ADH1C ADH4 ADH6 ADIRF ADORA3 ADRA1A ADRB1 AFM AGER AGTR2 AGXT AGXT2 AHDC1 AHSG AJUBA AK7 AKAIN1 AKAP5 AKR1B10 AKR1C3 AKR1D1 AKR1E2 AKR7A3 ALAS2 ALDH1A3 ALDH1L2 ALDH6A1 ALDH8A1 ALDOB ALKAL2 ALKBH7 ALLC ALPK2 ALPK3 ALPL ALX1 AMDHD1 ANG ANGPTL3 ANGPTL4 ANGPTL6 ANK3 ANKRD18A ANKRD35 ANKRD55 ANKS1B ANLN ANO1 ANTXR1 ANTXR2 ANXA10 ANXA13 ANXA3 AP1G2 AP1S3 AP4M1 AP5B1 APBB1 APCDD1 APOA1 APOA5 APOC3 APOF AQP3 AQP4 AQP5 AQP9 AR ARFGEF3 ARG1 ARHGAP20 ARHGAP22 ARHGEF2 ARHGEF26 ARHGEF39 ARK2C ARL10 ARMH1 ART4 ASB12 ASGR1 ASGR2 ASL ASMT ASPA ASPDH ASPH ASPM ASS1 ASTN1 ATF3 ATOH7 ATOH8 ATP13A4 ATP23 ATP2A3 ATP6V0D2 ATRNL1 AURKA AURKB AVPR1A AZGP1 B3GALNT1 B3GALT5 B3GAT1 B3GNT5 B3GNT7 BACH2 BAIAP2 BAIAP2L2 BBOX1 BCAN BCAT1 BCHE BCKDK BCL9 BCO2 BDH1 BDH2 BEND4 BEX1 BGN BHMT BICD1 BICDL2 BIRC5 BKGD BLM BLZF1 BMP1 BMP10 BMP5 BMPER BMPR1B BNC1 BNC2 BOK BRCA1 BRF1 BRINP1 BRIP1 BROX BRS3 BRSK1 BRSK2 BSPRY BTBD16 BTG4 BUB1 BUB1B C11orf96 C11orf97 C14orf180 C16orf78 C18orf54 C1QTNF1 C1R C1RL C1orf116 C1orf210 C21orf58 C22orf23 C2CD4B C3orf52 C4orf33 C4orf46 C6 C6orf141 C6orf15 C7 C8A C8B C9 C9orf152 CA12 CABYR CACNA1G CACNA2D1 CACNB2 CACNG2 CACNG5 CADM3 CALHM4 CALHM6 CALN1 CAMK1G CAMK2B CAMK2D CAMK2N1 CAMK4 CANT1 CAP2 CAPN6 CARD18 CASP8AP2 CASP9 CASQ2 CASR CATSPERB CAVIN2 CBARP CBFA2T3 CBLN1 CBR3 CBS CBX2 CBX5 CBY2 CCBE1 CCDC141 CCDC158 CCDC178 CCDC196 CCDC3 CCDC71L CCDC81 CCDC88A CCL16 CCL19 CCL20 CCL21 CCL23 CCN1 CCNA2 CCNB1 CCNB2 CCNE2 CCNF CD109 CD14 CD163 CD1D CD200 CD300C CD300LG CD34 CD4 CD44 CD48 CD5L CD69 CDA CDC20 CDC20B CDC25C CDC42BPG CDC45 CDC50B CDC6 CDCA2 CDCA3 CDCA5 CDCA8 CDH1 CDH13 CDH19 CDHR2 CDK1 CDK14 CDKAL1 CDKN2A CDKN2B CDKN2C CDKN3 CDO1 CDPF1 CDT1 CECR2 CELF5 CELSR3 CEMIP CENPE CENPF CENPI CENPK CENPL CENPU CENPW CEP55 CEP85 CEP89 CES2 CES4A CETP CFAP251 CFAP299 CFAP410 CFAP46 CFHR3 CFHR4 CFP CFTR CGREF1 CHAF1A CHEK1 CHI3L1 CHML CHN1 CHPF CHRD CHRDL1 CHRM3 CHRNA4 CHRNB3 CHRNB4 CHST1 CHST4 CIDEB CIMAP1C CIP2A CKAP2 CKAP2L CLCA4 CLDN10 CLDN18 CLDN8 CLEC12A CLEC12B CLEC1B CLEC4D CLEC4G CLEC4M CLEC5A CLGN CLIC3 CLIC6 CLMP CLN8 CLRN1 CLRN3 CLSPN CLSTN2 CLTRN CLU CLXN CNDP1 CNGA1 CNKSR1 CNTN1 CNTN3 CNTN4 CNTNAP4 COCH COL11A1 COL15A1 COL1A1 COL1A2 COL24A1 COL25A1 COL26A1 COL4A1 COL5A3 COL6A6 COL8A1 COLEC10 COLEC11 COLEC12 COMT CORIN COX7B2 CPEB3 CPED1 CPLX2 CPN1 CPN2 CPNE9 CPS1 CR1 CR2 CRACR2B CRAT CRB2 CRHBP CRISPLD2 CRNN CROCC CRYBB3 CSF2RA CSHL1 CSMD1 CSN3 CSPG4 CST8 CTH CTHRC1 CTNNA3 CTSC CTSG CTTNBP2 CTXN3 CTXND1 CUX2 CXCL12 CXCL14 CXCL2 CXCL6 CXCR2 CXCR5 CYB561D1 CYB5D2 CYB5R1 CYB5R5 CYGB CYP1A1 CYP1A2 CYP26A1 CYP2A13 CYP2A6 CYP2A7 CYP2B6 CYP2C18 CYP2C19 CYP2C8 CYP2C9 CYP2E1 CYP2R1 CYP39A1 CYP3A4 CYP3A43 CYP3A7-CYP3A51P CYP4A11 CYP4F2 CYP4V2 CYP8B1 CYS1 DAB1 DACH1 DACT1 DAO DBH DCAF11 DCAF4 DCAF4L2 DCN DCXR DDX11 DDX25 DDX4 DDX51 DEPDC1 DEPDC1B DEPDC7 DEUP1 DGAT2 DGKH DGKZ DHODH DHRS1 DHRS12 DHRS7C DIAPH1 DIAPH3 DIO2 DIPK2B DIRAS3 DISC1 DKK2 DKK3 DLEU7 DLG2 DLG5 DLGAP2 DLGAP5 DLX1 DLX5 DMGDH DMRTB1 DNAH1 DNAH6 DNAI1 DNAJC12 DNAJC6 DNALI1 DNASE1 DNASE1L3 DNHD1 DNM3 DNMT3L DOCK3 DOCK5 DPF3 DPP10 DPPA4 DPT DRAXIN DRC8 DSCAM DSCAML1 DSG3 DSG4 DST DTL DTX1 DTYMK DUOX1 DUSP1 DUSP9 DYNC1I1 DYNLT5 E2F1 E2F2 E2F7 E2F8 EBF1 EBF2 ECH1 ECHS1 ECM1 ECM2 ECT2 EDA2R EDIL3 EDNRB EFCC1 EFEMP2 EFNA2 EFNA5 EFNB3 EGFL6 EGR1 EHBP1L1 EHD3 EID3 EIF4A2 EIF4E3 ELF5 ELFN1 EME1 EML6 ENAH ENDOG ENO3 ENPP5 ENTREP3 EPB41L4A EPB41L4B EPCAM EPCIP EPHA1 EPHA2 EPHA3 EPHA5 EPHA6 EPHA7 EPHB2 EPHX2 EPHX4 EPO EPOR EPS8L1 EPS8L3 ERAP2 ERBB2 ERBB4 ERCC6L ERLIN1 ESCO2 ESM1 ESR1 ESR2 ESRP1 ESRRG ESS2 ETNK2 ETNPPL ETS2 EVC EVC2 EXO1 EXPH5 EYA2 EYA4 F11 F12 F2 F7 F9 FABP1 FABP5 FAH FAHD2A FAM110C FAM111B FAM133A FAM13A FAM149B1 FAM163A FAM186A FAM194C FAM209B FAM219B FAM9B FANCB FANCD2 FANCI FAP FARP1 FAXDC2 FBLN5 FBP1 FBXL18 FBXL8 FBXO32 FBXO36 FBXO4 FBXO43 FBXW10B FCGR2B FCGRT FCMR FCN1 FCN2 FCN3 FCRL5 FEN1 FES FETUB FEZ1 FGA FGD2 FGF12 FGF20 FGFBP2 FGFR2 FIRRM FKBP11 FKBP8 FLACC1 FLT1 FLT4 FLVCR1 FMO2 FMO3 FNDC4 FNDC5 FOLH1 FOS FOSB FOXA3 FOXF1 FOXO6 FOXP2 FOXR1 FREM1 FREM2 FRMD5 FRMD8 FRZB FSD1L FSHR FSTL3 FTCD FTSJ1 FUOM FUT6 FXYD1 FXYD2 FYB2 FZD1 FZD10 G6PC1 G6PD GABRB2 GABRB3 GABRP GABRQ GAD1 GADD45B GALNT10 GALNT16 GAMT GAS1 GATD3 GBA3 GCDH GCGR GCH1 GCKR GCNT3 GCSAM GDA GDF15 GDF2 GDPD1 GDPD2 GFRA1 GGA2 GGT5 GGT6 GH1 GH2 GHR GHRHR GIMAP1 GINS4 GJB2 GJC1 GLDC GLOD5 GLS2 GLT1D1 GLYAT GLYATL1 GMEB1 GMPR GNAL GNAO1 GNE GNLY GNMT GOT1L1 GP1BA GPC3 GPD1 GPM6A GPR158 GPR161 GPR180 GPR21 GPR27 GPR37 GPRC5C GPRIN2 GRAMD1C GREB1 GREB1L GREM1 GREM2 GRHL2 GRHPR GRIA3 GRID1 GRIK1 GRIN2A GRPR GSDMC GSK3B GSPT2 GSTA4 GSTM5 GSTO2 GSTZ1 GTSE1 GTSF1 GXYLT2 GYPA GYS2 H1-1 H1-5 H2AC14 H2AC15 H2AC16 H2AC17 H2AC8 H2BC13 H2BC14 H2BC15 H2BC17 H2BC21 H3C1 H3C11 H3C2 H3C3 H3C8 H4C13 HAAO HABP2 HACD1 HACL2 HAL HAMP HAND2 HAO1 HAO2 HAPLN4 HAS2 HAVCR1 HBB HBZ HCN1 HDAC11 HDAC6 HEBP2 HECW1 HELLS HERC6 HES2 HEXIM2 HFE HGF HGFAC HHIP HIC2 HIGD1B HK3 HKDC1 HLF HMCN1 HMG20B HMGCLL1 HMGCS2 HMMR HOGA1 HOPX HOXA10 HOXA13 HOXA5 HOXD4 HOXD9 HPD HPGD HPX HRCT1 HRG HRK HS3ST2 HS3ST3A1 HS3ST3B1 HSD11B1 HSD17B14 HSD17B2 HSD17B6 HSF1 HSF2BP HSPA1L HSPB6 HTR6 HTRA4 ICA1 ICAM4 ID1 IDO2 IER5L IFNA1 IFNA7 IFT80 IGDCC3 IGF1 IGF2BP1 IGF2BP3 IGFBP2 IGFBP3 IGFBPL1 IGSF3 IGSF9 IL13RA2 IL17D IL17RC IL18R1 IL18RAP IL1RAP IL20RA IL23A IL33 IL33R IL36B IL4 IL7R ILDR1 ILDR2 INHBC INMT IQCH IQGAP3 IRGQ IRX3 ISG20L2 ISYNA1 ITGA11 ITGA2 ITGA6 ITGA9 ITGAD ITGB8 ITIH1 ITIH3 ITIH4 ITLN1 IVD IYD JAK3 JCAD JCHAIN JHY KANK4 KASH5 KAZN KBTBD11 KCNC1 KCND3 KCNE3 KCNE5 KCNG4 KCNH7 KCNIP2 KCNJ10 KCNJ15 KCNJ16 KCNJ3 KCNK17 KCNK5 KCNMB1 KCNN3 KCNQ3 KCNS1 KDF1 KDM4B KDM4C KDM8 KHK KIAA1217 KIF11 KIF14 KIF15 KIF18A KIF18B KIF20A KIF20B KIF23 KIF2C KIF4A KIR2DL1 KIR2DL2 KIR2DS1 KLF9 KLHL34 KLK10 KLKB1 KMO KNG1 KNL1 KPLCE KPNA2 KRT19 KRT7 KRT76 KRTAP10-11 KRTAP4-11 KRTCAP2 KRTCAP3 KYAT1 LAMA2 LAMA3 LAMA4 LAMB4 LAMC1 LAPTM4B LCAT LCN2 LDHD LDLR LDOC1 LEAP2 LECT2 LEF1 LGSN LHX2 LHX4 LIFR LILRA2 LILRB5 LIX1 LMNB2 LMO2 LMOD3 LOX LPA LPL LRAT LRATD1 LRP12 LRP4 LRP8 LRRC31 LRRC3B LRRC45 LRRC55 LRRC7 LRRC74B LRRN1 LRTM3 LSM11 LTAP1 LTBP3 LTBP4 LTK LTO1 LUM LY6E LYPD1 LYPD4 LYPD6 LYPD8 LYVE1 M1AP MACC1 MAD1L1 MAD2L1 MAFG MAGEA1 MAGEA12 MAGEA6 MAGEC1 MAGEC2 MAMSTR MAN1C1 MAP1A MAP1B MAP1LC3A MAP2 MAP9 MAPK10 MAPK12 MAPT MARCO MASP1 MASP2 MAST4 MAT1A MBL2 MC3R MCC MCM10 MCM4 MCM8 MCMDC2 MCTP2 MDK MECOM MED23 MED25 MED28 MEI1 MEIOC MELK MEOX2 MEP1B MESP1 METAP1D MFAP4 MFAP5 MFSD2A MGMT MICB MICU3 MIP MISFA MKI67 MKRN3 MME MMP11 MMP12 MMP9 MMRN1 MND1 MOG MOGAT2 MORN5 MPO MPP7 MPPED1 MPZ MPZL1 MRAP2 MRC1 MRGPRF MRNIP MRO MROH8 MRPS18C MS4A1 MS4A6A MSRA MST1 MSX1 MT1E MT1F MT1G MT1H MT1HL1 MT1M MT1X MT2A MT4 MTBP MTFR2 MTHFD1 MUC13 MUC15 MUC3A MUC3B MUC6 MUC7 MUCL3 MUSK MXRA5 MYBL2 MYBPC1 MYCL MYH8 MYO10 MYO3A MYO5A MYOM2 MYT1L N4BP2L1 NAALAD2 NABP2 NALCN NAP1L3 NAT2 NAV2 NBEA NBPF4 NCAM1 NCAPG NCAPH NCKAP5 NCKIPSD NCR2 NCR3 NDC80 NDNF NDRG2 NDST3 NDUFC1 NDUFS7 NEBL NECAB2 NEGR1 NEIL3 NEK11 NEK2 NES NETO2 NEXMIF NGFR NIBAN3 NKAIN3 NKAPL NKX3-1 NKX6-3 NLN NLRP14 NLRP2 NME5 NNMT NOCT NOL4 NOS1 NOTCH3 NOX1 NOX3 NOX4 NPAS2 NPC1L1 NPPB NPTX2 NPY1R NQO1 NR0B2 NR1I2 NR1I3 NR2E1 NR4A1 NR4A3 NR6A1 NRG1 NRG3 NRK NRXN1 NRXN3 NSD2 NSUN7 NT5DC4 NTF3 NTRK2 NTRK3 NUDT10 NUDT22 NUDT3 NUF2 NUP62 NUSAP1 NXF3 NXPE1 OASL OAT OAZ3 OBSL1 ODAM OGDHL OGN OIT3 OLFM1 OLFML2A OLFML2B OLFML3 OPRD1 OPRL1 OR1A2 OR1C1 OR1E1 OR51E1 OR5P2 ORC1 OSBPL6 OTC P2RX3 P2RY12 P3H2 PACRG PAIP2B PAK3 PALLD PALM3 PAMR1 PANK1 PARD6A PARPBP PASK PATE2 PBK PBLD PBOV1 PBX1 PCDH1 PCDH17 PCDH18 PCDH19 PCDH7 PCDH9 PCDHA5 PCDHGA4 PCDHGB6 PCK1 PCK2 PCLAF PCLO PCOLCE PCSK2 PDE10A PDE11A PDE1A PDE7B PDE8A PDE8B PDGFB PDGFRA PDIA2 PDK4 PDLIM5 PDX1 PDZD4 PEG3 PELI2 PEX5L PFKFB1 PGLS PGLYRP2 PHACTR1 PHEX PHGDH PHIP PHKG2 PHLDA1 PHLDB2 PHTF2 PHYHD1 PHYHIPL PI15 PID1 PIERCE2 PIPOX PIR PITPNM3 PKD1L2 PKHD1 PKIB PKN3 PLA2G4D PLA2G5 PLA2R1 PLAC8 PLAU PLCB1 PLCD3 PLCE1 PLCXD3 PLD1 PLD5 PLEK2 PLEKHB1 PLEKHG3 PLG PLGLB2 PLIN1 PLIN2 PLIN4 PLK3 PLK4 PLK5 PLP1 PLPP4 PLPPR4 PLSCR2 PLVAP PLXDC1 PLXNA4 PLXNC1 PMCH PNMA8A PNPLA7 PODXL POLA2 POLQ PON1 PON3 POU2F1 POU2F2 POU2F3 PPARGC1A PPBP PPEF1 PPID PPM1E PPP1R1A PPP1R1C PPP1R3B PPP4R3C PPP4R4 PRAM1 PRC1 PRDM11 PRDM16 PRG2 PRICKLE1 PRIM1 PRIMA1 PRKAA2 PRKAR1B PRKAR2B PRKCH PRKD1 PRMT8 PRODH2 PROM1 PROM2 PROZ PRR11 PRR18 PRRG2 PRRX1 PRSS3 PRSS8 PRTN3 PRUNE1 PSG3 PSG5 PSMA5 PSPH PSRC1 PTGDR PTGDS PTGER3 PTGIS PTGS2 PTH1R PTK2B PTN PTPN11 PTPN13 PTPN18 PTPRB PTPRN2 PTPRS PTTG1 PVALB PWP2 PWWP3B PXDC1 PYGO1 PYM1 PYROXD2 PZP RAB25 RAB3B RABEPK RACGAP1 RAD51 RAD51AP1 RAD54L RADIL RALYL RANBP1 RANBP3L RAP2A RASAL2 RASGEF1B RASGRF2 RASSF4 RBL1 RBM24 RBMS3 RBP1 RBP5 RCAN1 RCL1 RDH12 RDH16 REEP6 REG3A RELN RETREG1 RFNG RFPL1 RFPL2 RFTN1 RFX5 RGN RGS1 RGS13 RGS17 RGS5 RGS7 RGS8 RHEB RIC3 RIDA RIMS1 RIPK4 RIPOR3 RIPPLY1 RLN2 RND2 RND3 RNF112 RNF115 RNF125 RNF150 RNF152 RNF180 RNF182 RNF187 RNF208 RNF24 RNF40 RNF5 RNF8 RNFT2 ROBO1 RORA RPGRIP1 RPH3AL RPS12 RPS27L RPS6KA6 RRAGD RRBP1 RRM2 RSAD2 RSBN1 RSPO3 RUNX1T1 RUVBL2 RXFP1 S100A5 S100P SACK1D SACK1F SAMD1 SAMD12 SAMD14 SAMD3 SAMD5 SARDH SART1 SAXO4 SCAMP5 SCARA5 SCD5 SCEL SCG2 SCGB1D2 SCN4B SCN7A SCNN1A SCPEP1 SCTR SDR42E1 SDS SEC14L2 SEC14L3 SEC22C SELENOO SELP SEMA3E SEMA4A SEMA4F SEMA5A SEMA5B SEMA6A SEMA6D SERAC1 SERP2 SERPINA10 SERPINA4 SERPINA5 SERPINA6 SERPINA7 SERPINA9 SERPINB2 SERPINB8 SERPINB9 SERPINC1 SERPINF2 SERPINI1 SESTD1 SETD9 SETMAR SFN SFRP1 SFRP5 SFTA2 SFTPD SGO1 SGO2 SH2D3A SH2D4B SH3GLB2 SH3RF1 SH3YL1 SHBG SHCBP1 SHFL SHISA2 SHISA6 SHISA9 SHMT1 SIGIRR SIGLEC1 SIGLEC11 SIGLEC7 SIRT4 SIX1 SIX4 SKA1 SKAP1 SLAIN1 SLC10A1 SLC11A1 SLC12A5 SLC13A5 SLC17A1 SLC17A3 SLC1A2 SLC1A4 SLC22A1 SLC22A2 SLC22A7 SLC23A2 SLC25A18 SLC25A25 SLC25A29 SLC25A34 SLC25A37 SLC25A47 SLC26A2 SLC26A3 SLC27A5 SLC28A1 SLC28A3 SLC2A5 SLC34A1 SLC34A2 SLC35E4 SLC35G2 SLC36A1 SLC37A4 SLC38A3 SLC38A4 SLC39A10 SLC39A14 SLC39A4 SLC39A5 SLC39A8 SLC44A5 SLC49A3 SLC4A1 SLC4A4 SLC51A SLC51B SLC5A1 SLC6A11 SLC6A12 SLC6A15 SLC6A19 SLC6A5 SLC7A11 SLC7A2 SLC7A8 SLC8A1 SLC8A2 SLCO1B1 SLCO1B3 SLCO1C1 SLCO2B1 SLCO4C1 SLCO6A1 SLFN13 SLITRK6 SLX9 SMAD6 SMC4 SMIM22 SMIM24 SMKR1 SMOC1 SMOC2 SMPD1 SMPD3 SMPX SNAPC4 SOCS2 SORD SORL1 SORT1 SOST SOSTDC1 SOX2 SOX6 SPACA9 SPART SPATA18 SPATA6L SPATS2 SPC24 SPC25 SPDL1 SPIC SPINK1 SPINK5 SPINT1 SPINT2 SPMIP9 SPO11 SPOCK1 SPP1 SPP2 SPSB4 SPTBN1 SPTBN2 SPX SQLE SRC SRD5A1 SRD5A2 SRPX SRXN1 SSBP2 SSTR1 SSTR2 SSUH2 SSX1 SSX3 ST3GAL6 ST6GAL2 STAB2 STARD5 STARD6 STAU2 STBD1 STC1 STC2 STEAP1 STEAP2 STEAP3 STEAP4 STIL STK24 STK39 STMN1 STOML1 STPG4 STRIP2 STX6 STXBP6 SUCLG2 SULF1 SULT1C2 SULT1E1 SULT2A1 SV2C SVEP1 SYCE1L SYK SYNE1 SYNE2 SYNJ1 SYNPO2 SYNPR SYT13 SYT14 SYT7 SYT9 SYTL5 TAAR8 TACC2 TACSTD2 TAFA5 TAPT1 TAS2R41 TAT TBC1D16 TBC1D28 TBC1D31 TBR1 TBX15 TBXA2R TCEAL2 TCEAL7 TCEANC2 TCF19 TCF21 TCHH TCIM TDO2 TDRKH TDRP TECRL TECTA TEK TENM1 TENT5A TERB2 TESMIN TET1 TEX12 TEX15 TEX26 TEX35 TFAP2C TFPI TFPI2 TFR2 TGFA TGM3 THBS1 THEM5 THRSP THY1 TIGD7 TIMD4 TINAG TJP3 TKFC TKT TLCD4 TLDC2 TLE2 TLL1 TLR3 TM4SF20 TM6SF2 TMC4 TMC5 TMCO1 TMEM100 TMEM125 TMEM132C TMEM132E TMEM175 TMEM182 TMEM201 TMEM238 TMEM25 TMEM26 TMEM272 TMEM47 TMEM59 TMEM61 TMEM64 TMEM72 TMEM74 TMIE TMOD2 TMPRSS2 TMPRSS6 TNFRSF10C TNFRSF9 TNFSF11 TNN TNP2 TNR TOP2A TOR4A TP53I3 TPBG TPD52L3 TPM4 TPMT TPPP2 TPRG1 TPX2 TRAPPC2 TREH TREML4 TRERF1 TRIB1 TRIM15 TRIM16 TRIM50 TRIM55 TRIM59 TRIM71 TRIML1 TRIP13 TRMT9B TROAP TRPA1 TRPC4AP TRPC6 TRPM8 TRPS1 TRPV4 TRPV5 TRPV6 TSGA13 TSHR TSLP TSPAN1 TSPAN11 TSPAN5 TSPYL5 TTC36 TTC38 TTF2 TTK TTLL13 TTLL5 TTLL7 TTLL9 TUB TUBD1 TUBE1 TXNRD1 UBALD1 UBE2C UBE2E2 UBE2QL1 UBE2T ULK4 UNC119B UNC5C UNC93A UPB1 UPK1A UPK3A UPP2 UROC1 USP2 USP21 USP43 USP49 VANGL2 VASH2 VEPH1 VGLL1 VIP VIPR1 VMO1 VN1R2 VNN1 VNN2 VPS33A VRK3 VRTN VSIG2 VSIG4 VSTM2L VTCN1 VWA3B VWA5B2 VWCE VWDE WDCP WDHD1 WDR3 WDR72 WDR86 WFDC12 WFDC2 WFIKKN2 WNK1 WNK2 WNT11 WNT9A XDH XK XPO5 YIF1B YME1L1 ZC3H7B ZCCHC3 ZDBF2 ZDHHC19 ZFHX2 ZFP28 ZFP3 ZFP36 ZG16 ZGPAT ZIC2 ZIC4 ZMYND12 ZMYND15 ZNF132 ZNF143 ZNF174 ZNF334 ZNF347 ZNF350 ZNF385B ZNF416 ZNF471 ZNF483 ZNF491 ZNF500 ZNF501 ZNF502 ZNF503 ZNF530 ZNF546 ZNF57 ZNF573 ZNF583 ZNF599 ZNF630 ZNF667 ZNF710 ZNF74 ZNF777 ZNF792 ZNF827 ZNF836 ZNHIT2 ZSCAN12 ZSCAN18 ZSCAN32 ZWINT

Column: mmc5.xlsx-GSE81550-Gene_Symbol
Genes (1485): A2M A4GALT AASS ABCA10 ABCA8 ABCA9 ABCC5 ABCF2-H2BK1 ABLIM2 ACAA1 ACAA2 ACADS ACADSB ACE2 ACKR1 ACKR3 ACLY ACOT11 ACOT12 ACOT9 ACSL1 ACSL5 ACSM3 ACVRL1 ADAM15 ADAM23 ADAM33 ADAM9 ADAMTS13 ADAMTS15 ADAMTS2 ADAMTS3 ADAMTS5 ADAMTS6 ADAMTS9 ADAMTSL5 ADARB2 ADCY4 ADCYAP1R1 ADGRA1 ADGRD1 ADGRF5 ADGRG7 ADGRL1 ADH1A ADH1C ADH4 ADI1 ADM2 ADRA2B ADRA2C AEBP1 AFAP1 AFAP1L1 AGAP1 AGBL2 AGPAT4 AGXT2 AHNAK2 AIFM3 AIM2 AJM1 AKAP19 AKAP3 ALB ALDH18A1 ALPK2 ALPK3 AMDHD1 AMIGO3 AMPD1 AMZ1 ANGPT1 ANGPT2 ANGPTL2 ANGPTL6 ANKRD13B ANKRD22 ANKRD27 ANLN ANO10 ANO2 ANXA2 AOC1 AP3M2 APH1B APLP1 APOLD1 ARAP2 ARAP3 ARFGEF3 ARHGAP10 ARHGAP11A ARHGAP11B ARHGAP23 ARHGAP28 ARHGAP6 ARHGEF15 ARHGEF25 ARK2C ARMC9 ARMH1 ARSF ARSJ ASAP2 ASF1B ASIC1 ASNS ASPA ASPG ASPM ASRGL1 ASS1 ATAD2 ATAD3C ATP1B3 ATP6V1B1 AURKA AURKB AVPR1A B3GALNT1 B3GLCT B3GNT5 B4GALNT1 BAALC BAG3 BATF2 BCAR1 BCAT1 BCKDHB BCL2L10 BCL2L14 BCL6B BCO2 BDH2 BDKRB2 BEND3 BEX5 BFSP1 BHLHE22 BICD1 BIRC3 BIRC5 BLK BLNK BMF BMP10 BMP5 BRF2 BRSK1 BSG BST2 BTLA BTN2A2 BTN3A3 BUB1 BUB1B BZW2 C18orf54 C1QL1 C1QTNF5 C1QTNF6 C1R C1RL C1S C1orf198 C20orf204 C22orf23 C3orf52 C3orf70 C4orf46 C5orf46 C6orf132 C7 C9 C9orf152 CA12 CA9 CABP4 CACNA1C CACNA1H CACNA2D1 CACNB3 CALU CAMK2N2 CAMK4 CAP2 CAPG CAPN11 CAPN2 CASQ2 CASTOR2 CAV1 CAVIN1 CBLN1 CBX2 CBX6 CCDC110 CCDC150 CCDC74A CCDC9B CCL14 CCL18 CCL19 CCL3L3 CCL4L2 CCL5 CCN3 CCN4 CCNA2 CCNB1 CCNB2 CCNE1 CCNE2 CCNF CCNP CCR7 CCS CD109 CD160 CD1C CD200 CD244 CD248 CD34 CD55 CD5L CD69 CD79A CD8A CD8B CD93 CDC20 CDC25A CDC25C CDC37L1 CDC42EP5 CDC45 CDC6 CDCA2 CDCA3 CDCA4 CDCA5 CDCA7 CDCA8 CDCP1 CDH13 CDH19 CDH24 CDHR2 CDK1 CDKN2A CDKN2B CDKN3 CDR2L CDT1 CELSR3 CENPA CENPE CENPF CENPH CENPI CENPK CENPL CENPW CEP152 CEP55 CEP97 CETP CFHR3 CFHR5 CFP CHAC1 CHAF1B CHEK1 CHML CHN1 CHRM2 CHSY1 CHSY3 CILP2 CIP2A CKAP2L CKMT2 CKS2 CLDN15 CLEC11A CLEC12A CLEC14A CLEC1B CLEC3B CLEC4F CLEC4G CLEC4M CLIP2 CLIP3 CLSPN CNPY3-GNMT CNTN1 CNTNAP1 COBLL1 COL10A1 COL13A1 COL5A3 COL7A1 COLEC10 COLGALT1 CORO6 COX4I2 COX7A1 COXFA4L2 CPA3 CPEB1 CPQ CPT1A CPT2 CPXM2 CPZ CR2 CRABP2 CRACDL CREB5 CRHBP CRISPLD2 CRTAM CRYAB CRYBG1 CSMD2 CSPG4 CSPG5 CSRNP1 CSTA CTH CTSO CTSW CTTNBP2 CX3CR1 CXCL11 CXCL13 CXCL14 CXCL2 CXCL5 CXCL9 CYP17A1 CYP1A2 CYP1B1 CYP27B1 CYP2B6 CYP2C8 CYP2C9 CYP2E1 CYP3A4 CYP3A43 CYP3A7 CYP3A7-CYP3A51P CYP4A11 CYP4A22 CYP4V2 CYP4X1 CYP7B1 CYS1 CYTH3 CYYR1 DAB2IP DACT3 DAPK3 DBN1 DCAF13 DDIAS DDIT4 DEGS1 DEPDC1 DEPDC1B DEPDC7 DESI2 DGKH DGKI DHODH DIAPH3 DIPK2B DIRAS3 DLEC1 DLG5 DLGAP4 DLGAP5 DLL4 DNAH10 DNAJB1 DNAJB5 DNAJC12 DNAJC6 DNASE1L3 DNM1 DOCK6 DOK5 DPYSL2 DRD1 DSCAML1 DSCC1 DSTYK DTHD1 DTL DUSP10 DUSP6 DUSP7 DUSP9 DYNC1I1 DYNLT2B E2F1 E2F2 E2F7 E2F8 EBF1 EBF2 EBI3 ECSCR ECT2 EDIL3 EDNRB EEF1A2 EFNA3 EFNA4 EFNB1 EFNB2 EFS EGLN3 EHD2 EIF5A2 ELFN2 ELMO3 ELN EMCN EMP1 ENAH ENO3 ENOX1 ENPP3 ENTREP3 EOGT EOMES EPCIP EPS8L3 EPSTI1 ERCC6L ERFE ERI2 ERRFI1 ESAM ESM1 ESR1 ESRRG ETV4 ETV7 EVA1B EXO1 EXOC3L4 F2RL3 FABP4 FABP5 FADS3 FAM107A FAM110A FAM124B FAM131B FAM151A FAM162B FAM171A2 FAM174B FAM180A FAM219A FAM78B FAM81A FANCB FANCC FANCD2 FANCE FAT1 FAXDC2 FBLIM1 FBLN1 FBP1 FBXL18 FBXL22 FBXL7 FBXO32 FCAMR FCGBP FCGR2B FCN2 FCN3 FCRL3 FCRL5 FCRL6 FGA FGB FGD1 FGF1 FGF14 FGF21 FGFR2 FGG FIGNL2 FITM1 FJX1 FKBP14 FKBP9 FLRT3 FLT1 FLVCR1 FOSB FOSL1 FOXC1 FOXK1 FOXM1 FOXO1 FOXS1 FREM2 FSD1L FUT1 FXN FZD2 FZD6 G6PD GAB2 GABRA5 GABRD GAL3ST4 GALNT10 GAREM2 GARS1 GAS2L3 GBA1 GBP1 GBP4 GBP5 GBP6 GBP7 GCAT GCDH GDPD1 GFPT2 GINS1 GINS3 GINS4 GJA1 GJA4 GJA5 GJC1 GK GLB1L GLI2 GLI3 GLS GMPR GNA12 GNB3 GP1BA GP1BB GPC2 GPC3 GPD1L GPHN GPM6A GPR173 GPR174 GPR176 GPR35 GPR4 GPR82 GPRIN1 GPSM1 GPT GRB14 GREM1 GRID1 GRM8 GRPEL2 GSTA2 GTSE1 GUCY1A2 GXYLT2 GZMH GZMK H2AX H2AZ1 H6PD HADHB HAMP HASPIN HBA1 HBA2 HBB HBD HCN2 HDAC11 HDC HDIP1 HEPACAM HEPN1 HERC5 HES2 HES4 HES6 HEY1 HEYL HFE HHIP HIGD1B HILPDA HJURP HLA-A HLA-B HLA-C HLA-DOB HLA-F HMCN1 HMGCL HMGCLL1 HMMR HOMER3 HOXA3 HOXA5 HP HRH1 HS3ST1 HS3ST2 HS3ST3B1 HSD17B14 HSPA12A HSPA12B HSPB1 HSPG2 HSPH1 HTR2B HYAL2 ICOS IDNK IDO2 IER5 IFI44 IFI44L IFITM1 IFT56 IGF1 IGF1R IGF2 IGF2BP2 IGF2BP3 IGFBP1 IGFBP3 IGFBP6 IGFBP7 IGL IGLL5 IKZF3 IL12RB2 IL13RA2 IL17D IL18R1 IL1RAP IL20RA IL33R ILDR1 IMPDH1 IMPDH2 INKA1 INKA2 INPP5J INS-IGF2 INTS8 IPCEF1 IRAK1 IRF4 IRX3 ISLR ISLR2 ITGA2 ITGA3 ITGA5 ITGA8 ITGAL ITGAV ITGB1BP1 ITLN1 ITLN2 ITPRIP JAG1 JAG2 JAM3 JCHAIN JPT1 JSRP1 KANK4 KAZALD1 KCND3 KCNE3 KCNE4 KCNIP3 KCNJ10 KCNJ5 KCNJ8 KCNK1 KCNK13 KCNS3 KCTD1 KCTD17 KDELR3 KHDRBS3 KIAA0408 KIAA1614 KIAA1755 KIF11 KIF14 KIF15 KIF18A KIF18B KIF20A KIF23 KIF26B KIF2C KIF3A KIF4A KIFC1 KITLG KLC2 KLF5 KLF9 KLHDC8B KLHL29 KLHL30 KLHL42 KLRC1 KLRC4-KLRK1 KLRD1 KLRK1 KPNA2 KRT17 KRT86 KRTCAP3 KSR1 LAG3 LAMB1 LAMC1 LAMP3 LAP3 LAPTM4B LARP6 LAX1 LCTL LDLRAD2 LDLRAD3 LGALS3BP LGSN LHFPL2 LHPP LHX6 LIFR LIMK1 LIMK2 LINC02798 LINGO1 LLGL1 LMCD1 LMNA LMNB1 LMNB2 LOC102723407 LOC107986372 LOC107986373 LOC112268317 LOXL1 LOXL4 LPA LPAR5 LPCAT1 LPIN2 LPL LRAT LRCH2 LRFN4 LRP10 LRP12 LRRC32 LRRC37A3 LRRC49 LRRC55 LRRN3 LTBP1 LTBP2 LUZP1 LY6E LY9 LYPD3 LZTS1 LZTS2 MACIR MAD2L1 MAGED4 MAGED4B MAGEH1 MAL MAMDC4 MAMSTR MANF MAP1B MAP4 MAP7D1 MAPK12 MAPK8IP2 MAPT MARCHF3 MARCO MARVELD1 MC1R MCAM MCCC1 MCF2L2 MCHR1 MCM10 MCM2 MCM6 MCTP1 MCTP2 MDFI MECOM MED22 MEI1 MEIS3 MELK MELTF MEOX1 MEP1B METRNL METTL27 MEX3A MEX3B MFAP2 MFGE8 MFRP MGMT MGP MICAL2 MIER2 MINAR1 MIOX MKI67 MLLT11 MLYCD MME MMP11 MMP14 MMP17 MMP23B MMS22L MN1 MNS1 MPP3 MPZL1 MRAS MRTFA MS4A1 MSC MSL3B MSN MSTO1 MSX1 MT-ND6 MT1F MT1G MT1H MT1M MT1X MT2A MTBP MTCL2 MTHFD1L MTMR11 MTMR2 MUC1 MUC13 MUC6 MUSK MXRA7 MXRA8 MYBL2 MYH11 MYH4 MYH9 MYL6B MYL9 MYO1A MYO1D MYOM2 MZB1 N4BP2L1 N4BP3 NAAA NALF2 NAP1L2 NAT2 NBL1 NCAPG NCAPH NCR3 NCS1 NDC80 NDE1 NDN NDRG2 NDRG3 NDST3 NECTIN1 NEIL3 NEK2 NES NETO2 NFATC4 NGFR NIBAN2 NICOL1 NLGN2 NMB NMUR1 NNMT NOS3 NOTCH1 NOVA2 NOX4 NPAS2 NPTX2 NPW NPY1R NRARP NRK NT5DC2 NT5M NTRK2 NUDCD1 NUDT1 NUDT17 NUDT7 NUF2 NUSAP1 OAS2 OASL OGN OIT3 OLFML2A OPN1SW OR51E1 ORC1 ORC6 OSBPL3 OXER1 OXTR P2RY10 P2RY12 P2RY13 P3H4 P4HA2 PABPC1 PABPC3 PABPC4L PACC1 PADI2 PALD1 PANK1 PAQR4 PARD6G PARPBP PATL2 PBK PCBP3 PCDH17 PCDHB11 PCDHB13 PCDHB14 PCDHGA1 PCDHGA10 PCDHGA11 PCDHGA12 PCDHGA2 PCDHGA3 PCDHGA4 PCDHGA5 PCDHGA6 PCDHGA7 PCDHGA8 PCDHGA9 PCDHGB1 PCDHGB2 PCDHGB3 PCDHGB4 PCDHGB5 PCDHGB6 PCDHGB7 PCDHGC3 PCDHGC4 PCDHGC5 PCK1 PCOLCE PCSK5 PCSK7 PCTP PDE4C PDGFA PDGFB PDGFRB PDLIM7 PEA15 PEAK1 PECAM1 PFKFB4 PFKP PFN2 PGF PHETA2 PHGDH PHLDA2 PHLDA3 PHLDB1 PHYHD1 PI15 PIAS3 PIEZO2 PIF1 PIGV PIMREG PIP5K1C PITPNM3 PKDCC PKMYT1 PKNOX2 PLA2G2D PLAAT3 PLAAT4 PLAC8 PLAT PLAUR PLCB1 PLCD3 PLCE1 PLCG1 PLD1 PLEKHG2 PLEKHG5 PLEKHG7 PLEKHN1 PLIN1 PLIN2 PLK1 PLK4 PLOD3 PLP2 PLPP3 PLVAP PLXDC1 PLXNA1 PLXNC1 PLXND1 PMCH PMEPA1 PMP22 PNMA1 PNPLA7 PODXL POGLUT2 POLE2 POLR1E POU2AF1 PPM1E PPM1F PPM1H PPP1R13L PPP1R1C PPP2R1B PPP2R2B PRAF2 PRAG1 PRC1 PRDM5 PRELID3A PRF1 PRKD1 PRKDC PRMT2IP PROB1 PRR11 PRR16 PRR7 PRRX1 PRSS23 PRSS27 PSMB9 PSPH PTGER3 PTGR1 PTH1R PTH2R PTK6 PTP4A3 PTPDC1 PTPN14 PTPRR PTTG1 PVALB PXDNL PYCR1 PYGB PYHIN1 QPCT RAB23 RAB31 RAB3B RAB3C RAB6B RACGAP1 RAD51 RAD51AP1 RAD54L2 RAI1 RANBP3L RAPH1 RASD2 RASGEF1B RASGRF2 RASL12 RBM20 RBM24 RBM3 RBMXL1 RBP5 RBP7 RCL1 RDH5 REN RET RFC4 RFLNB RFX8 RGCC RGMA RGS12 RGS4 RGS7BP RHBDF1 RHOC RIN1 RIPOR2 RNASE1 RNASEH2A RND3 RNF144A RNF152 RNF24 ROBO1 ROBO4 RPGRIP1L RPS6KL1 RRM2 RRP12 RSAD2 RTL8B RTL8C RUMY3 RUMY4 RUNX1 RUSC1 RXRG RYR2 S100A10 S100A6 S1PR3 SAA2-SAA4 SACK1D SACK1F SAPCD2 SAT2 SCARA5 SCARF2 SCML4 SCN4B SCN7A SDCBP2 SDS SELENOM SELENON SEMA3F SEMA4F SEMA5B SEMA6D SEPTIN5 SEPTIN8 SERF1A SERF1B SERP2 SERPINE1 SERPINE2 SERPINI1 SEZ6L2 SFRP4 SFXN2 SFXN3 SGIP1 SGO1 SGO2 SGSM1 SH2D1A SH3PXD2B SHANK1 SHC1 SHCBP1 SHISA4 SHROOM4 SIGLEC11 SIGLEC16 SIPA1L2 SKA1 SKA3 SKAP1 SLAMF6 SLAMF7 SLC13A2 SLC13A3 SLC14A1 SLC14A2 SLC16A12 SLC16A3 SLC1A3 SLC1A7 SLC22A10 SLC22A15 SLC25A30 SLC26A2 SLC26A6 SLC35D4 SLC35E4 SLC36A1 SLC38A4 SLC39A10 SLC39A13 SLC39A5 SLC41A3 SLC45A1 SLC45A4 SLC4A11 SLC4A3 SLC4A4 SLC52A2 SLC5A12 SLC6A8 SLC6A9 SLC7A1 SLC7A11 SLC7A5 SLC9D1 SLCO1B3-SLCO1B7 SLCO2A1 SMAGP SMARCD3 SMC4 SMIM24 SMIM3 SMOX SMPD3 SMTN SMYD3 SNAI1 SNCA SNCG SOCS2 SOX17 SOX18 SOX4 SOX5 SP6 SPATC1L SPATS2 SPC24 SPDL1 SPEG SPHK1 SPIC SPINDOC SPINK5 SPIRE1 SPOCK1 SPP1 SPP2 SPRY2 SPTLC3 SQLE SRD5A3 SRGAP1 SRGAP2 SRGAP2B SRM SRXN1 SSC5D SSUH2 ST3GAL6 ST6GALNAC4 STAB2 STAT1 STAT4 STC1 STC2 STEAP1 STEAP2 STEAP3 STEAP4 STIL STK39 STRIP2 STX1A STXBP1 STXBP5 SULT1A2 SULT2A1 SUSD2 SV2B SVIL SYDE2 SYNJ2 SYNM TAGLN TAGLN2 TAPT1 TAT TAX1BP3 TBC1D16 TBX2 TBX21 TCF15 TCF19 TCF4 TCFL5 TCIM TCOF1 TDO2 TEAD3 TEAD4 TECTA TENT5C TES TESK2 TFAP2A TFF3 TFRC TG TGFB1I1 TGFB2 TGFBI TH THBS4 THSD4 THY1 TICRR TIE1 TIMD4 TIMP1 TKT TLCD3A TLN2 TLR10 TLR5 TMC7 TMEFF1 TMEM100 TMEM108 TMEM119 TMEM125 TMEM132A TMEM150B TMEM151A TMEM154 TMEM165 TMEM184B TMEM237 TMEM54 TMEM65 TMEM74B TMEM98 TMT1B TNFRSF17 TNFSF15 TNFSF4 TNR TOP2A TP53I11 TP53I3 TPBG TPD52L2 TPM1 TPM2 TPM4 TPPP3 TPRG1 TPSAB1 TPSB2 TPX2 TRAIP TRAT1 TREM2 TRIB1 TRIL TRIM16 TRIM22 TRIM47 TRIM55 TRIM65 TRIOBP TRIP13 TRNP1 TROAP TRPC1 TRPM4 TRPS1 TRPV3 TSHZ3 TSPAN18 TSPAN32 TSPAN5 TSPAN7 TTC36 TTK TTLL1 TTYH3 TUBA1A TUBA1B TUBA1C TUBB2A TUBB3 TUSC3 TWIST1 UACA UBE2C UBE2L6 UBE2S UBE2T UCHL1 UCK2 UHRF1 ULBP2 UPP2 VAT1 VDR VEGFC VIPR1 VPREB3 VWF WDHD1 WDR62 WDR76 WNK4 WNT4 WNT9B WSCD1 WWC3 XCL1 XCL2 XK XRCC2 XXYLT1 YBX3 YEATS2 YKT6 YWHAZ ZBTB47 ZC2HC1A ZC3H13 ZC3HAV1L ZFP36 ZFP92 ZMYND12 ZNF423 ZNF518B ZNF532 ZNF684 ZNF703 ZNF775 ZNF831 ZRANB1 ZWILCH ZYX
